Gene lists read by software from the paper's tables and supplementary files (Rummagene). Names were converted to human gene symbols, whatever the organism studied; row order is not kept.

Genes (1371): CNNM2, KDM1A, HDAC8, SALL1, FIGNL2, TF, ZNF587B, HIP1R, FERD3L, PTGR3, MOSMO, ZNF334, PPP1R2B, S100A1, SIMC1, TUBG1, VSTM4, URM1, GALNTL5, CTXN2, BAGE, ENAH, MAT1A, RMP64, B4GALT1, MYH9, DISC1, ABCB5, TBC1D30, ESM1, SHANK1, OR6X1, TLR7, ATOH7, GSPT2, FCHSD2, TSLIG1, ACIN1, IRX3, CBX2, OR6C4, TMEM204, CCER1, NOL6, RMND1, TARDBP, RAI1, TMOD4, RPN1, PCDHB16, HMGN2, STAM, ADAM18, THRA, RFPL4B, PEDS1, CHP1, SMARCC1, YTHDF1, ABCB7, AMBP, SLC35F3, CDY2A, IGFBP5, SPATA31D1, MBOAT2, CADPS2, MTR, ZNF398, ACKR3, STAG3, SLC6A3, ZNF598, PCDH8, PRPF18, NAA35, EDEM2, CNTNAP3B, MIOS, DDO, TBC1D2, C14orf119, EFHB, THUMPD2, BUB1B, CHST12, HOXD11, TAPBP, ATP9A, SNAPC4, GPR151, NMT1, ZNF37A, WIPF1, POLD2, RAB4B, PRR14, PABIR2, PRAG1, DROSHA, TXNDC15, CPLX3, SLC12A5, LGMN, PRKCZ, DUSP11, TCHH, ALDH3A1, PHYKPL, VDAC2, MEFV, MMP10, AK4, NRSN1, LIF, DYDC1, FAM133A, PPP1R12B, NOS2, ACAN, KRTAP4-7, SFN, STARD7, RPUSD2, KIF19, GRIA4, MKKS, OR4D5, FANCI, ANXA11, FERRY3, TIMM9, WAS, POLE3, SMOC1, GTSF1L, PAXBP1, CDK5, APOA1, EIF3E, FN3KRP, PPP1R9A, APMAP, CDK13, DAP3, PCDHGB4, OR52A5, SCRN3, GHITM, S100A11, A2ML1, MLLT1, PDE4DIP, PPFIA2, CFAP46, POLM, NFKBIA, KRTAP10-5, DRC11, ZNF672, NPNT, GAST, ZNF850, NFYC, SEC14L3, ABAT, IPO13, CPSF6, NAXE, TLK2, CLDN12, SFTPA2, CLPSL1, TUBA1B, UEVLD, BLOC1S1, NBPF10, TRADD, NPW, ZUP1, WNT7A, ABTB1, SNRPN, FAM193B, UBAP2, CDK5RAP1, GDA, KDM4B, UNC13D, MRPL9, HHAT, ZBTB7B, ABHD12B, HSPA4, DDI2, PTGER2, KMT2E, GDPD5, XIAP, SNRPD3, OFD1, ASPSCR1, NFKBIB, CATSPERB, UBTD2, CABIN1, VGLL4, MAZ, DLX5, VPS26C, C5orf47, MCM9, CYTH3, TP53AIP1, PIGM, ARRDC2, HSF1, TMEM182, TSEN54, DCPS, SPIDR, ACTR3B, CPSF3, RBL1, FDX2, SEBOX, PIGN, BAIAP3, LRIT3, PTPRG, USP19, ZFTRAF1, STC1, TUG1, SLC9A3, ZRANB1, CRTC3, TADA2A, PRAM1, FAM86B2, BTN3A1, GRAP, DNM1L, GRIK1, NBDY, CRB2, BTBD9, ZNF101, CBX7, GABRG1, PTCH2, ARHGAP32, LHFPL1, JMJD4, AMIGO1, SEC13, ETV1, TRIM14, FBXO44, NBPF11, EPB41L1, KMT2A, SUPT6H, GGT5, PLA2G10, SKOR1, ZDHHC13, NEK11, TAS2R43, KRTAP2-4, POLR1C, SIN3B, GVQW3, NAV3, OPA3, NDRG2, FRMD3, TRAPPC8, PLEC, EPB41L4B, NR4A2, KIF26B, SLCO1C1, PLPPR5, CYP26C1, SORCS1, ADAMTS2, B3GALT1, MTRR, HNRNPCL1, TGM4, CLEC18B, SAPCD1, ING5, ADPGK, THOC6, COL9A1, GGT1, UBA6, ICMT, ERG28, ELSPBP1, RBMXL3, IRAK3, LRRC8A, CFD, NFATC2, SEPTIN9, UTP4, ZFP62, SAE1, BTBD8, RENBP, PRDM16, MYC, RTL9, LENG8, STOML1, AGAP3, ECHDC1, PIEZO1, ZNF341, FOXD4L5, BLCAP, OSTM1, LHX8, DHDDS, PARD6G, NUDT6, FAM149A, REEP4, C19orf67, WFDC8, GNAS, UQCRC2, CALCRL, RFX5, PCDHGA8, TMEM81, ANKEF1, BPIFA2, CCDC102B, RNF135, CCSER1, LTA4H, LYLDT1, UNK, TSR1, PAPSS1, GRIA3, SLC26A11, FLNA, TRAF2, COL17A1, GRB10, UMPS, SNX21, ACTRT1, SELENOV, MEPE, PLRG1, CNRIP1, LIPJ, OR51D1, EPYC, OR1L3, CRYBA1, PRAMEF26, DSCAML1, ACTL10, SERPINB8, MAGEB18, KDM2B, GLT8D1, DOCK2, HOXD9, EIF3L, MSRA, RSPH9, FAM53A, DTYMK, GSTT1, ZNF471, PLIN3, NIPAL2, KIF5C, CENPT, CRPPA, RGS7BP, AK9, DRC8, CATSPERQ, GOLGA8N, SEMA6D, SLBP, SLC35E1, ZBTB46, KISS1R, SP9, PCDHA5, MAST2, SAMD5, MOBP, ETV2, TMEM212, RNF168, PPP1CC, MBP, RPS3A, RHOH, TMEM229B, GLS, BRD3OS, MTMR3, ZFYVE21, IMP3, PAX3, OR13C5, GDF11, CFH, IL4R, FAM13C, ZNF48, IL36R, LAPTM4B, NHSL1, CCT4, ZMYND10, CLCN7, CDC42BPA, CBFA2T3, SERPINA6, C19orf25, RBM15, ZNF577, ZSCAN16, DIMT1, KRT14, SLC41A3, HOXA5, CLEC19A, AMPD1, TAS1R1, MEIS2, CAPZB, PXMP2, DYRK4, BEST3, UNC5C, ZNF160, FTSJ1, DERA, CASP12, ZFP69, ID3, ISG20L2, ANP32A, HADH, FUBP3, TRIM3, RANBP3, CYP4F8, CDCA8, CYP2D6, M6PR, ARRB2, PCYT2, MYPOP, TMEM107, CORO1B, FERMT1, PJA1, NXT1, THBS3, FAM24B, NPB, TMEM191C, TTN, TP73, SUSD4, PLEKHG4B, SGPP2, GLIS3, SETD3, PLSCR2, MRPS6, SPAG17, HOXC13, CCDC88B, RPL28, ORC2, ZNF689, GPSM1, NAB2, PEX6, PKP2, FBXW9, ADGRF3, SLC9A5, SIRT6, ZCCHC7, PPL, SSC5D, PYCR2, NEURL2, DCD, MMP15, LOC647264, NUDT16, TBCB, POP7, HVCN1, KCNH7, KAT5, SLC2A11, PCSK6, IL1R1, CROCC, STON1-GTF2A1L, KRT20, MED26, PSMG4, DDX54, MAFK, TRRAP, HNRNPH1, RHOV, WDR3, MALSU1, GDNF, SRPX2, SELENON, PIK3CG, VCAN, LTB, KRABD2, ADIG, PADI4, CFAP47, HYCC1, HTD2, EFNA2, F10, SPINT3, HAPLN1, SLC10A2, ITGAX, JPH2, CHD1L, FAM135A, PCDH12, CCT8, TMEM236, CYP24A1, CAMK2D, ZC3H14, CCL3L3, FMNL2, TSTD2, ETV6, VMA12, REXO2, FAM76A, RELN, ILF3, SUGP2, TRIB3, TAOK3, MTM1, EIF4E2, PDHA1, TTC7B, TPRN, GMDS, MAP4, PABPC1L2B, SULT4A1, WT1, FBXL16, BEND4, SPEF1, XRCC3, ZNF853, MAP3K8, CRACD, MYCN, RTBDN, ZNF449, SMARCB1, MSL3, ARHGAP23, PIGBOS1, IFNK, CGREF1, SUPT3H, CCDC190, DUOXA1, EMC8, SCP2, SIGLEC9, RGR, MYO9B, GPR17, PUS10, SUN5, PRDM8, NHS, THOC2, NEK2, SGCD, EPPIN, ALDH7A1, RAC3, RBMX, SLAMF1, TPO, KPRP, PRPS1, PDLIM3, TSC22D4, TXNL4B, DSC3, TCF7L1, ACD, UTS2, CYP11B2, PRKDC, PIF1, MAGEA4, HYDIN, MMS19, MGMT, SLCO6A1, CIRBP, RGS4, EPRS1, CHAC1, FGF18, IER2, NAPSA, MAN2A1, POLR2J, C9orf85, ZNF207, ZFP64, GATA4, AHI1, PXN, ESR1, AIMP2, ZEB2, GSN, ATP4A, CSNK2A2IP, NPSR1, HERC2, RGS7, SPATA22, TYR, DAAM2, C2orf92, MRPL16, GLP2R, ACTL6A, ADGRA1, ADAMTS4, SLF2, MASP2, LASP1NB, CCDC134, ADCK5, PITX2, DENND1A, JAK3, ANKAR, PYCR1, SSC4D, PDE10A, FOXA2, DDX23, TAF4B, KNOP1, ZNF584, KIR2DS4, BCL2L11, SMIM13, DNPEP, KIAA0319L, PRKRIP1, NDUFS2, CLEC7A, ZNF805, HNRNPM, TMEM254, RNF183, OR5AC2, PTPDC1, RPS4Y2, LIMD1, USF2, NECTIN3, KCNAB2, EGR1, TMEM248, XCL1, GDPD4, UPRT, DYNC2LI1, IRF2, KLF2, TMEM229A, LMX1B, CTNNBIP1, SLC6A12, ATXN10, OR5A1, CD151, HDGFL2, DTWD2, CRK, POLR3E, GRHL2, ELP2, EEF1AKMT2, BRK1, GIPC3, MVB12B, VSNL1, EPB41L3, BAG5, KCNQ1, NFS1, ZNF561, PI4KB, PRDM5, DMRTA2, PPP6C, SCPEP1, DGLUCY, HOXC9, COLEC10, IRF5, DUSP12, NTN4, MSRB1, DSG3, RING1, KIRREL3, ATP2C2, BRS3, DDX59, ZNF75A, ELMO1, MARK2, SHE, MMADHC, C6orf141, THAP11, ZNF608, ADAMTS7, L3MBTL2, BIRC7, DUXB, MED12L, PLGLB1, DAZ1, MAMSTR, CLEC4D, FLCN, PPP3CC, PWP2, NEMP2, TCEA2, RBPMS, XYLB, TNNI1, ADAMTS13, FAM219A, HES2, LRRC46, RNASE8, CDH10, IGHMBP2, DOCK7, PLPP1, ZBTB35, INSYN1, HYOU1, GRHPR, SH3BGRL3, ABITRAM, HS2ST1, LSAMP, GATA5, SH3BP4, KRT17, CCDC97, XKR4, TPST1, DEPDC5, TNRC6B, RNF212, PTGFR, CHCHD3, SLC9B1, RAD51D, TNNI3K, NF2, AMELY, ZNF135, FABP2, THOP1, GARRE1, STAG1, ERICH5, GRM2, CD84, PLA2G2C, MEIOC, TMPRSS11A, GOSR2, ALDH1L2, TOMM34, AP4B1, PDLIM5, INPP5E, SHISA9, LRRIQ3, MC1R, HLA-DPB1, SPRY1, SOX30, RASGEF1A, SNAP47, FAM217A, CCAR2, ARID1A, CCDC116, H3C3, ATP6V1B1, PRPH2, RFC4, ALS2, NOL4, ALDH4A1, UNC93B1, STMN1, FANCD2, COG5, GSE1, LYRM9, GPATCH3, OR6C75, TRAPPC4, MRPS18B, OR7G3, NSMCE1, FAM227A, WDR45B, ARHGAP33, RORC, PAAF1, NDUFB1, HPDL, THUMPD3, RPS12, MAP4K2, SLC25A5, BKGD, ZNF385D, WASHC2C, BTN2A1, DST, FAM181B, AHSA1, MRPL19, VPS37C, ZFAND3, PRRG3, EFCAB12, SLC38A6, NT5DC3, CFL1, PHC1, BEST4, PPIL1, CLCF1, DNAJC9, SH2D4B, C17orf107, OR8D2, TRAPPC1, CETN3, FADD, STARD4, DPF3, CTHRC1, CLDN9, PSAPL1, RNFT2, HES6, GLYR1, HS3ST4, TSPAN9, DTNA, CSF1, TJP1, FGF11, CAMTA1, FGR, ZP2, CA7, RNF38, SLC16A10, B4GALT2, SLC4A8, TGS1, SCNN1D, LYSMD4, KCNJ13, NREP, OR2C1, KCNG3, RCC1, FAM221A, PPM1B, ADAMTSL2, FBXO39, MKI67, SIRT7, HMCN1, LMNTD1, ASNS, CLDN4, LEUTX, KRT10, CEBPZOS, TRIM41, DDX28, PML, ANK3, OR52B2, HPN, LETM1, RAP1GAP, OR10AG1, SCARB1, PDZD8, DCAF15, TRNT1, PTGER3, ZNF772, EDN3, ZNF630, MTSS2, RAN, INO80B, FGF21, C12orf76, RP1L1, KIAA1217, PTTG1IP, HAL, TMT1A, HM13, ARHGEF1, ABHD14A, PEX11B, NELL2, MS4A14, ZC3H11D, SLC30A3, MUSTN1, ZNF234, MUC16, LYPD6, TNNT3, RCL1, FXN, CC2D2A, CDH13, GATB, PTCD1, SLC11A1, C20orf96, ARL4A, OR9G1, PCDHGB1, SPG7, HNF4G, UBXN11, SYNE3, CAMK2G, CLSTN2, DEFB112, HRK, BTNL3, SRSF11, VSX2, KRTAP5-8, MAGEA11, SOX13, NUDT9, GAL, CEP120, HTR3D, HIP1, CCNG1, ZDHHC5, CFP, XYLT2, ARMCX5-GPRASP2, SUPT20H, EIPR1, ZSCAN30, CYP4F2, BRD3, BCAR3, MGAT5B, TAS2R5, CLSTN3, SLC36A3, LITAFD, TNPO3, DEXI, TMEM235, SIAE, JOSD2, BORCS6, SERF1B, C19orf84, SH2D3C, MBD1, DCLRE1B, EIF2S3B, ZNF559, BOLA2, ABCC10, ZIK1, ACRV1, MAPKAP1, SAMD4B, TRAK1, PLEKHG1, NPVF, DMAC2, BCL2L2, KALRN, AGBL2, TMEM230, C17orf78, CSH1, CYP19A1, SSPN, SERINC2, KHNYN, UBE2D2, PSME3IP1, COBL, ZNF710, NEXMIF, SLC61A1, SPEF2, ETFBKMT, RIMKLA, EBF1, ZC2HC1A, POMGNT1, ERFE, QRFP, RTN3, GAR1, PTH2, CIC, CRCT1, TRPV5, PNP, PTPN9, NPY1R, OR2T33, SIRPB1, MTMR1, DHX34, ACTN4, CNTNAP3, NR0B1, ZNF177, RBCK1, NBEAL2, CHMP6, GRAMD4, OPALIN, AWAT1, DIDO1, TRIQK, H2BC21, CFAP276, NXNL2, UBR7, NOX1, TMEM109, NFKBIZ, SNCB, CXCL2, ZSCAN5A, CPLX1, DBH, TAS2R50, USP50, SEC31B, RPRML, FANCE, KCNK10, ASAH2, THSD1, EDDM3A, KDM1B, TTR, KCNC4, MINDY4B, PEX10, PSTPIP1, FAM9C, MICAL1, DEFB108B, CXCR3, CBR1, PAPPA2, MPRIP, GRIP1, CFAP77, PTP4A2, PROB1, SP140, CCDC184, SLC15A1, NRIP1, MIEF1, RBM6, TUBA1C, ELF4, EIF4B, HACD2, PDZD2, OR51E1, CLEC1B, BMP3, ZNF691, CELF5, PRMT5, LYPD3, TBC1D13, POU2AF1, GPR137B, PPP1R8, ERN2, ETS2, KRTAP20-3, TBXAS1, MEIS1, COL6A2, TTK, ZSWIM6, NHSL2, OR2B3, LST1, TAGLN, PUS1, RNF133, PTAR1, PTPRK, DIAPH3, ARMCX4, REXO4, PLET1, LRIT2, MFF, NIPA2, KLHL11, SUPT7L, DYNLT3, TRAPPC6A, SCEL, TMEM178B, CHTF8, UACA, PDLIM7, C15orf61, KNDC1, LRRC3C, CRY2, ZNF319, TXNL4A, CD40LG, PCDH15, PER3, PHF8, THBS1, RUSC2, GLYATL3, FAM124B, PARP4, TXNL1, WDR19, SMG7, DNAJC13, MOK, TIMCC, ACADVL, FAR2, KBTBD4, TEKT1, TAF6, NEUROG2, KCNMB4, NSMCE2, AGER, FOXC1, OVCA2, GATM, BBC3, RUFY4, LRRIQ4, KAZALD1, TCTN3, PIGZ, ADORA2A, CC2D2B, CCN1, METTL13, FRMD8, PCM1, KLHL15, RIOK2, RSKR, RNF34, LRRC75B, SERF2, DUOXA2, HSF4, CTNNA3, TEX13A, BCAR1, CPLANE1, CYP2C19, BLTP1, ZNF619, POU5F1, PRDM15, CYP4Z1, MAP2K7, FGD4, GCSAM, RRP8, ZNF551, TCP11, ZSWIM4, SLC35A5, WNT3A, TNFSF13B, RAB43, SMIM3, CREM, ATG10, BMPR2, SAMD12, A1BG, SUMO3, VASP, SLC25A19, MRPL18, FBRS, SPATA6, SRRM2, COPG1, RBM43, CAMK2A, C1QTNF9B, PALM2AKAP2, SYBU, HBS1L, RTEL1, DCST1, LRRFIP2, TPTEP2-CSNK1E, PDXK, STX10, TACC3, C22orf39, TMEM177, PCDH10, SLC12A2, CAPN9, HAUS6, SLC35A2, NICN1, DONSON, CRTC1, JAKMIP1, PACSIN1, CSTF2T, PLCD4, CALU, FZD8, ELMOD2, URB2, TEX53, PRICKLE2, DCLK1, IL22, MFAP3L, SLC27A1, CCZ1B, TMEM151B, KIF6, NAIF1, FBXW2, ENTR1, DEFB121, ALG8, CD2, ZNF497, OR8B2, TRIM4, FBXO22, RLBP1, SLC35G5, FBXO17, AFDN, WDR70, C16orf46, DGCR2, IRX5, ARHGDIG, KHSRP, GRM5, FAM43B, UQCC1, SLC1A6, ADGRL2, HPS6, DNAAF3, ITGA8, KCNH6, ECHS1, ANGPTL5, NFKBIL1, PTPN5, PIAS4, UGT2B7, ZNF511, CCNF, MAGEA2B, KCNA2, DNAH12, DNAJC15, VPS37A, SLITRK5, KRTAP10-4, ADM, KDELR1, LSM2, PSMD5, RGSL1, SAXO4, FCRL3, ZNF674, MSANTD1, CNN1, LDB3, ZSCAN25
Column: 41440_2025_2164_MOESM1_ESM.xlsx-1_TWAS_IH_Individual-GeneSymbol

Genes (1006): TBC1D22A, ZNF48, DIS3L2, TEKT4, YBX1, RET, LRRC46, ALDH1L1, SBDS, AVL9, GATB, C11orf96, NDUFB8, TRIAP1, MUC12, SPIN3, CCNG1, KIRREL3, MASP2, OR51E1, TWNK, CCDC190, PAIP2B, TUBB, CIART, PTTG1IP, GOLGA7, CCDC196, SCG3, H2AZ2, DNM3, TLN1, STAR, SH3BP4, F11R, PLEKHM3, MYOCOS, CIB3, IFNA6, C1QTNF9B, RNF151, MASTL, KMT5A, ZBTB9, NKAIN4, ELAPOR1, DAAM2, TSPYL5, SCN3B, PHKA1, TAAR8, DONSON, MORN1, PCSK1, EPCAM, ZFAND4, PPBP, MCHR2, HEATR5A, VPS35, ITGA5, PTPRJ, KIF19, GNAI1, ZNF470, DNAJB13, ATAD1, ZNF705B, FGF6, ARHGAP32, ANKRD30A, PLEKHG4B, PSCA, CFAP418, NUMBL, CATSPERQ, MRPL38, DEFB123, DUSP29, MCF2L, NRG3, SNRPN, TXNL4B, KCNT1, TMEM132D, BAZ1B, RAB11FIP1, NATD1, PKD1, NNAT, RGS7BP, ZFHX2, USP30, MAB21L2, CTXN2, SRSF3, NKX2-4, SDCCAG8, GRAMD1B, SPTAN1, ANKS4B, EEIG2, BCL9L, TCERG1L, OR2A42, CDKN2B, MBD3L2, REM1, ITGB3, EDAR, OR4D5, SH3BGRL3, JRKL, ZNF438, SPACA3, PLSCR2, CTNNA3, CD28, NXT2, AIG1, GALC, NIM1K, GRAP2, DYNLRB1, TBC1D19, CASK, SLC5A11, HEPACAM, UTP23, MAPRE2, MLH3, STATH, KRT222, HEMK1, ENKUR, AAK1, FAAP20, C10orf120, UTP14C, TAF1A, PTCH1, UACA, DHX9, PDE8A, VIT, BRD3, CEBPD, BOD1L1, SH3BP1, RPN1, IFNAR2, EIF3C, TRIM39, NUDT16, CCND1, PLET1, BTD, HOXD8, PPARA, LVRN, SEC14L2, FCAMR, FLNA, NHSL2, NAA50, COLEC10, TMEM235, PSMD4, ITSN2, USP17L8, KIF20A, RAB37, OCSTAMP, TMEM25, PF4, FITM2, A1BG, DDX50, KLRG2, PRTFDC1, IPO5, ATP6V1B1, KPNA7, GPR37L1, C6orf120, PSG11, FGF9, ALKAL2, MCEE, UMAD1, CHRNA2, ANKRD63, KBTBD2, C12orf75, TIGIT, CTTN, POSTN, CREG2, LRRIQ3, DEFB116, NRIP1, RAB28, HSD17B14, IL17C, ZNF285, THYN1, AMD1, HMGN2, DAZ1, BTN3A1, PRDM7, TINAGL1, DNALI1, CD8B2, MRPL19, MYBL1, KRTAP3-3, LSM14A, URB2, PRKG1, CLEC16A, DGCR8, GEMIN5, PNLIPRP2, AVPI1, BANF2, SERPINA3, RNF183, SAXO2, PGRMC2, ID4, CDV3, ADGRL2, OR2B2, AFF2, KANSL1, TREML1, FXYD5, HS6ST2, ASH1L, TDRD5, GOLGA6L1, RPL7A, SHMT1, CDC45, PCM1, ANKRD10, MOBP, PMM2, GPR137B, HCRTR1, PIWIL2, NUTM2A, PRUNE2, GYPA, CHDH, MPRIP, GCNT4, PAQR4, DCP1A, BUB1B, CENPM, PHF6, ZNF844, SLC2A11, HAVCR1, SFRP4, CCSER1, PGGT1B, POT1, PARVB, ANKRD20A1, MTF2, AFDN, IL23R, CUX1, C2orf92, ANKRD31, PABIR2, UBE2E2, OR4K1, TMEM108, SETD7, FZD4, HNRNPH1, VGLL4, ANGPTL5, PIAS1, RAB19, GJA9, SKI, PCP2, NRGN, KLK2, SPARC, ADAMTS7, SCAI, CNOT4, TBX1, FDXACB1, SIGLEC9, KLHDC10, SEMA3A, TMPRSS4, RNF32, ZNF577, CNN1, PPP4R2, EEF1AKMT2, ADH6, TEX46, EFCAB7, METTL2A, CEP78, CHSY3, UGGT2, PPP1R16B, VSTM2A, DCD, KCNC4, KMT2A, KCNIP4, SDHA, ADAMTS3, TUBB1, PER3, COX4I1, LAPTM4B, FHL1, NOAZFP, SLC6A1, CIMIP2A, FZD7, RD3L, CEPT1, MORN3, KRABD2, UNC13D, MUC19, OR10AC1, PGR, BEST4, CDC42EP4, NCBP1, TNFRSF9, ST6GALNAC1, REG4, DNAJC24, UBL7, MMP10, METRNL, TPM4, ZNF627, LURAP1L, IRS1, FBXO44, CAPZB, ZNF345, NYNRIN, SFTA2, RADIL, KRTAP22-2, OR52M1, PAOX, CCL19, DNAH6, SFN, MSR1, C20orf96, CCDC149, GPER1, SNRNP25, MANBAL, MAGEC1, TET2, CCNA1, AGPS, EIF4G3, ATP8A2, CFAP74, GALNT10, TIPIN, OR2B6, EDN3, EPHA7, PRDM15, KDM5B, KCTD14, MYH9, PRIMA1, TPM3, CTDP1, RHBDL2, HSPA2, RALBP1, PDLIM1, NDFIP1, GLT8D1, MAT2A, PCDH11X, KLHDC9, MTR, ADGRF3, RASSF5, EXOC3, SIRT7, C1orf198, PCDHGA7, AHRR, OR2T33, ATL2, ADAMTS14, SLC38A6, SMO, SV2B, NIPAL4, ZBTB44, SELENOV, CCDC141, CEP120, MS4A2, SQSTM1, LHCGR, IDO2, GPX3, AGBL1, BMAL1, L3MBTL2, PUS3, PAX8, PTP4A2, NADK2, CLSTN2, TDG, DIABLO, SLC22A9, ARMCX2, FUT5, NOVA1, FAM89A, TF, DSG3, DORIP1, ENTPD4, ITGA2B, OLFML1, ATL1, WIPF1, KIF3A, ZNF568, SH3RF1, TPSD1, ZCCHC17, ZFP36L2, SMC1B, OR51T1, PCSK6, KRTAP4-11, XAB2, ZBED2, TMEM221, LPAR1, SLC12A5, GAREM1, HOXD11, YIF1B, KCNIP1, TNRC18, RAP1GAP, RPS16, TMEM209, TMEM260, DSCAM, KCNMB2, DNAH12, SUPT3H, CTHRC1, IGDCC3, ZNF81, ZNF687, DLD, PXMP4, VWF, CAMTA1, GP9, SYNDIG1, ZNF717, FRG2B, SOBP, AGGF1, SLC22A11, THBS1, RTP3, OR10V1, TTC34, APLN, NDST1, CYP4F8, MAP4, PRSS37, FGFBP3, TCEA2, CELF3, ORC4, CARMIL1, SPATA24, SLC25A46, ATP8B2, H3-3B, NUPR2, LY6G5B, AHNAK, SLC10A4, BHLHE40, CHKA, CITED1, MRPL36, OR7G3, CMTM5, PEX6, PLCZ1, ARHGAP35, AUTS2, FGF20, TVP23C-CDRT4, ALOX12, TMEM81, POGLUT3, DDI2, SCGB1C1, FKTN, RGPD1, AKAP4, RLN2, RTN2, FILIP1L, P2RY12, CBX2, HUWE1, PPP1R2B, PSMD9, RPSA, PIGM, KCNMB4, TGOLN2, VANGL1, ANKRD33B, FANK1, TAPT1, SLC6A4, RBBP4, ZNF449, TTC24, GRM6, DUOXA1, LZTS3, GLYCTK, CSMD2, VCX2, SDAD1, FOXL3, COL12A1, RNASE8, COBL, FRG1, WDR70, SLC6A19, ANP32E, HOOK1, CGREF1, ABCB7, ETV1, DCAF1, DEFB119, DOHH, ARID1A, ZNF280D, LHX3, SNAP47, EIF1AY, OTOG, PSME3, CLEC2A, C14orf119, BECN1, PRRC2B, NASP, SPAG9, TDRD1, ENO4, CASP10, LRRC27, CD84, VASH2, PCBP2, AADAT, EXOC7, CIMIP5, UVSSA, S100Z, SIRPB1, LY6G6F, AJAP1, CYP2C8, SPATA32, DSC3, YPEL4, FBXO17, PDLIM7, SIGLEC12, HCRTR2, ADAMTSL3, MED23, WNK3, CLEC12B, FLYWCH2, SNTG2, GEM, CDHR4, IPO7, CTSV, TGFB1, C8orf58, LRRC37A2, PRAMEF19, KDM1B, YWHAE, ALDH7A1, POU5F1, AGMO, PHC1, TRIQK, PRSS56, ZNF439, UTS2B, LGALS2, CDC20B, CD2, URI1, DACT2, PABPC1L2A, ADD1, KCNE2, CYP19A1, KCTD10, CHMP6, KLHL4, GFRA3, CYP26C1, NPHP3, ABHD4, FHDC1, RPP30, EPHA8, ADAM21, HNF1A, BCORL1, CLDN4, HSP90AA1, PTGES3, TDRP, SNX27, ACRBP, CNOT3, COL10A1, CDR2L, NOX1, SERPINB8, HDAC8, SLC35G3, DYNC1LI2, OXR1, DEFB108B, MASP1, TEX53, TSEN54, TTK, GP6, LCN8, STIP1, PLBD2, FOXRED2, SCUBE1, RHOBTB1, SLX4, SLC35F5, ADAM10, MYOT, ZNF584, CUL1, ADGRA3, CPT1C, UBE2C, OR2S2, PARP4, KCNJ6, ZFTA, HIVEP2, COX10, TMEM225B, CLCN7, TLCD3A, LDAF1, PDIK1L, OTUB2, STPG4, MYOZ3, LCE1D, KIF21A, C8orf33, ANKRD30BL, NFKBIL1, SH3KBP1, ROCK2, FMO4, FRY, DAOA, CRYZL1, KLK12, HDGFL2, NLGN1, PLAGL1, B4GALNT4, ZNF20, SMAD4, GLB1L2, MYO5A, IL25, ELOVL7, OR51A4, UST, MMS22L, ZNF709, SLC7A14, NNT, SKIL, WT1, NLRP14, PCDHGC5, RAB4B, HDAC9, KCNJ13, CRACR2A, MTMR3, ZNF551, POU2AF1, CPLANE1, CAVIN2, PTP4A1, RWDD2A, ZP1, SPATA2L, CNOT1, GPR108, CENPVL1, CCDC63, TRPV6, ZNF251, AGBL4, ZNF658, CCDC171, PPP1R9A, PSD2, HNF1B, ZNF304, RHOD, DENND2B, BEX2, LETM2, CA9, STX18, TMEM44, MPIG6B, MOCS3, ZEB1, SCRN3, AKR1B15, ARSD, MTHFD1L, HS3ST1, DEPDC4, RSKR, ANKRD24, ACKR3, RBL1, SCD5, SYT6, OR10D3, TPP1, FBXO3, RSRP1, PLA2G10, SLC17A6, DNAH17, ATP10B, ZBED11, KPRP, BTBD19, FOXA3, C6orf141, VWC2, SPSB1, GP2, SET, AGAP1, TRIM51, ABCC6, OR2T27, H2AC11, TMEM177, B3GAT1, ZNF91, DNAAF5, SHISAL2A, DNAI7, TSC22D1, ZNF227, LCORL, KHDC1, MSI2, IQCF6, ARMCX5-GPRASP2, CEP135, CDK3, PEA15, CDK5, TTLL11, SHISA9, ARHGEF25, CXCL14, WIPI2, POLR3E, COG5, ZNF366, SDC1, AK2, RHOB, CRYBA1, C9orf152, ACTB, RPP40, TEP1, RNF24, PRKN, PHF14, GMDS, CIMAP3, LAX1, OR2G6, SERF2, PRMT3, SLC26A2, PSG9, USP33, FAM135B, HERC2, MYL9, MINAR1, GABRB1, ECM2, UNC5D, TCEAL1, TGFBR3, MOK, CD8A, TGM2, NRP2, ITGAX, RNASET2, KIR2DL5A, AGO2, SCARF1, RMP64, KRTAP19-7, ZFP1, UBALD1, SELENOH, KMT2E, GLIS3, FAM209B, ITIH5, DDC, CTDSPL, NEMP2, RAB1B, PPP4C, SLC9A3, GAB3, GABRG2, MROH7, CD81, HOXB8, BNIP1, MAPKAPK5, DDX42, NLRP10, ZNF705A, WFDC8, AP1S2, BICDL2, MYBL2, CAP1, ADARB2, FRMD5, SCPEP1, LUZP4, NPIPA5, PLA2G12A, PAPOLA, CYTL1, CYP4F2, SERBP1, PDE4A, ORC3, FLRT2, ZBTB37, NEURL2, ZNF605, ZFAT, TLE4, SPATA6, SYT1, SLC16A13, ACSM2B, SPHK2, EPX, HBA2, SMC2, CD1B, NR1I3, CCNY, CBL, ADGRF5, RBM24, RDH16, UTRN, GP1BB, YLPM1, STAM, CBX5, ANKRD13C, VIL1, DMBT1, LIMS3, CFAP46, SPACA6, MPP4, CCNF, ZNF32, IL4R, LRRC70, ZNF572, VSX1, AQP7, OR4D9, GTF3C3, DRC11, KL, MTSS2, NECTIN3, TOMM22, CMIP, PARD3B, PIGZ, PTGER3, ADTRP, ANKRD29, PROB1, ERICH2, DSC2, NOTCH2NLB, CPNE4, DNAJB7, PRMT5, SMC1A, THBS2, CDC42, C17orf78, BBOX1, DSN1, SLC35F3, ADAT3, SLC25A31, OR2M2, TAS2R13, HPN, TCF23, RNF216, VANGL2, LIF, SLC2A13, PPA2, FANCI, CXCL6, PATE2, GRID1, SORCS1, MAP2, PRAC2, ACBD5, ZNF710, SETD3, HM13, GUCA1B, ABHD12B, PYGO1
Column: 41440_2025_2164_MOESM1_ESM.xlsx-2_TWAS_IH_Twin_pair-2

Paper: PMC11972964 (part 1 of 7)
